Gene lists read by software from the paper's tables and supplementary files (Rummagene). Names were converted to human gene symbols, whatever the organism studied; row order is not kept.

Genes (107): AARS2 ACAD9 ACE ACE2 AGK AGT BCS1L BRAT1 CAV3 CCL27 COA3 COX10 COX6A2 COX6B1 COXFA4 DGUOK DNA2 ECSIT ELAVL1 ETHE1 FARS2 FOXRED1 G6PD GOT1 GOT2 HMGA1 IL18 IL1B IL6 ISCU LIG3 LRPPRC MAVS MDH1 MDH2 MGME1 MIEF2 MRPL44 MSTO1 NAMPT NDFIP2 NDUFA1 NDUFA11 NDUFA6 NDUFAF1 NDUFAF2 NDUFAF3 NDUFAF4 NDUFAF5 NDUFB10 NDUFB11 NDUFB3 NDUFB9 NDUFS1 NDUFS2 NDUFS3 NDUFS4 NDUFS6 NDUFS7 NDUFS8 NDUFV1 NDUFV2 NFKB1 NLRP3 NLRX1 NMNAT2 NOX1 NUBPL OPA1 PARP1 PNPLA8 PNPT1 POLG POLG2 PRKAA1 PUS1 RB1 RELA REN RPS6KA1 RRM2B SIRT1 SIRT2 SIRT3 SIRT5 SIRT6 SLC25A10 SLC25A4 SLC2A1 SLC2A4 SUCLG1 SURF1 TACO1 TERF2 TERF2IP TIMMDC1 TK2 TMEM126B TNF TOP3A TP53 TRAF3 TRAF6 TRMT5 TRMU TYMP YARS2
Column: 12920_2025_2199_MOESM1_ESM.xlsx-Ferroptosis_Literature_mouse-GS-ID

Genes (10): CYP21A2 DAZ4 DHH FLVCR1 KIT NR5A1 POMK SOX9 SP1 UCHL1
Column: 12920_2025_2199_MOESM2_ESM.xlsx-线粒体功能紊乱Mitochondrial_Dysfunctio-CGB5

Genes (103): ABL1 APTX AR ARID1A ASXL1 BCL6 BCLAF1 CALR CAMTA1 CEBPB CNOT7 CREB1 CREBBP CTCF DAXX DDX20 DNMT1 ELF3 ELK1 ELK3 ERN1 ESR1 ESRRG EWSR1 EZH2 FIP1L1 FOXM1 FOXO1 FOXP1 FOXP3 FUS GABPA GATA2 GATA4 GATA6 GTF2B HIC1 HIF1A ILF2 IRF4 JUN KLF5 MAEL MEF2D MSX1 MTA2 MYB MYC MYCN NFATC3 NFKBIZ NSD2 OVOL2 PAN2 PHB1 PLAG1 POSTN POU2AF1 PRPF6 PTBP1 PTEN PTPN14 PURA RAD21 RBFOX2 RBM25 RBM34 RELB RUNX1 SEPTIN11 SMAD2 SMAD4 SMAD5 SMARCA1 SNAI2 SNRNP70 SOX2 SOX4 SOX9 SP1 SPDEF STAT3 STAT5A SUFU TARDBP TCF4 TET1 TFAP2A TFAP4 TP53 TP63 TPR TWIST1 TXNIP U2AF2 USP22 USP7 YY1 ZBTB7A ZIC2 ZNF180 ZNF213 ZNF622
Column: 12920_2025_2199_MOESM3_ESM.xlsx-STable1-T_co_F

Paper: PMC12337458
